Source: Rummagene, which extracts columns of genes from supplementary tables. Genes are given as human symbols even where the study used another organism, and not in the table's order.

Genes (15): SLC35A3, SHH, TNFRSF1B, NPPC, FGF7, MTHFR, SLC16A1, IGF1R, TCF21, TCF12, LMBR1, PLOD1, EPHB2, PLIN1, IL16
Column: main.nxml--Genes
Caption: a haplotype window or located near a haplotype window with significant effects on AFW (**Table 3**)  Candidate genes for AFW, TeW, and MeC identified from the haplotype-based GWAS resultsSHHLMBR1FGF7IL16PLIN1IGF1RSLC16A1TCF21TCF12SLC35A3TNFRSF1BPLOD1NPPCMTHFREPHB2

Paper: PMC7597553
